Paper: PMC11214516
Source: Rummagene, which extracts columns of genes from supplementary tables. Genes are given as human symbols even where the study used another organism, and not in the table's order.

Column: main.nxml-Table_3-Genes; mmc7.xlsx-Sheet_1-Table_1S_-_Immune_checkpoint_related_genes_and_worse_overall_survival_of_the_106_NMIBC_patients
Genes (10): CD244, CD47, CD48, CD80, CD86, CTLA4, IDO1, LAG3, TIGIT, TNFRSF14
